Paper: PMC6219761
Source: Rummagene, which extracts columns of genes from supplementary tables. Genes are given as human symbols even where the study used another organism, and not in the table's order.

Column: pgen.1007735.s008.docx-0-Gene
Caption: rRNA differences (two srRNA and one lrRNA) [83] and 52 A+T-rich region variations [84] (**S1 Table**)  Differences between the mitochondrial genomes of the Dahomey, Madang, Alstonville and Victoria Falls fly mitotypes.Position is taken from the alignment of GenBank No’s KP843845, KP843849, KP843842 and KP843854, respectively accessed on 12 April 2018. Syn is synonymous, Nonsyn is nonsynonymous, ItSpace is intervening spacer region and Con is consensus. 1 Complex V (M185I). 2 Complex IV (D40N), 3 Complex I (V161L), 4 The G499A (complementary strand).(DOCX)  Click here for additional data file
Genes (6): MT-ATP6 MT-CO1 MT-CO3 MT-ND1 MT-ND2 MT-ND4
